Paper: PMC11563688 (part 2 of 11)
Gene lists read by software from the paper's tables and supplementary files (Rummagene). Names were converted to human gene symbols, whatever the organism studied; row order is not kept.

Column: jci-134-173448-s025.xlsx-FV1-gene
Genes (976): ABCC5 ABI3BP ABLIM1 ABRA ACP1 ACTG1 ACTN1 ACTR10 ACTR3 ACVR1 ADAM33 ADAMTS5 ADCY5 ADGRL2 AEN AHNAK2 AKAP6 AKAP9 AKIRIN1 AKIRIN2 ANAPC5 ANGPTL2 ANK2 ANLN ANP32B ANXA1 ANXA3 ANXA5 AOC3 AP3S1 APLP2 AQP1 ARF1 ARF4 ARHGDIA ARHGEF12 ARID4A ARIH2 ARL2BP ARL8A ARPC2 ARPC5 ARPP19 ASAP2 ASB2 ASPH ASPN ATF3 ATF4 ATOX1 ATP2A2 ATP5F1A ATP5F1B ATP5F1D ATP5F1E ATP5IF1 ATP5MC1 ATP5MC3 ATP5MG ATP5MK ATP5PB ATP5PO ATP6V1G1 ATRAID ATXN7L3B AURKAIP1 AUTS2 B4GALT1 BAG1 BAMBI BAX BCL9L BET1L BGN BHLHE40 BHLHE41 BPNT2 BRD2 BRD9 BRI3 BRK1 BTF3 BTG2 BZW1 C1QB CACNA2D1 CACNB2 CALM1 CALM2 CAMK2D CAPZA2 CARD19 CARHSP1 CASP4 CBLL1 CBX1 CCDC107 CCDC174 CCDC82 CCN2 CCN5 CCND2 CCNG1 CCT8 CD81 CD9 CDC26 CDC42BPA CDK12 CDK2AP1 CDK6 CDK9 CDKN1A CDO1 CENPB CFH CFL1 CFL2 CHD6 CHP1 CHPF CHSY1 CIAO2B CIRBP CIRSR CITED2 CKB CLIC1 CLOCK CLU CMPK1 CNBP CNIH4 CNOT6 CNPPD1 COL14A1 COL15A1 COL1A1 COL27A1 COL3A1 COL4A1 COL4A5 COL4A6 COL5A2 COL6A2 COMMD3 COPB1 COPS2 COPS3 COPS9 COX14 COX20 COX4I1 COX5A COX5B COX6A1 COX6B1 COX6C COX7A2 COX7B COX8A CPE CPED1 CPQ CREB3 CREB3L2 CREB5 CREBRF CRIM1 CRIP2 CRIPT CRTC3 CRYAB CSNK1G1 CSRP1 CTDSP2 CTNNA3 CTNNB1 CTSB CTSD CTSL CUL3 CXCL12 CYB561 CYB5R3 CYS1 DAB2IP DAD1 DAP DBI DBP DCN DCTN4 DCTN6 DDA1 DDB1 DDIT3 DDIT4 DDX24 DDX3X DDX3Y DDX6 DEGS1 DEK DGKB DIAPH2 DKK3 DLD DMD DNAJA1 DOK1 DRG1 DST DUSP1 DUSP11 DUT DYNLRB1 ECM1 ECM2 EDF1 EEF1A1 EEF1D EEF2K EGR1 EHD4 EI24 EIF1 EIF1B EIF2S2 EIF3B EIF3E EIF3H EIF3K EIF4EBP1 EIF5 EIF5A EIF5B EIF6 ELOB ELOC EMP3 ENAH ENSA ENTPD1 ENY2 EPHX1 ERGIC2 ERRFI1 ESD ETF1 ETNK1 ETS2 EVA1B EXOC4 EXT1 F2R FAS FAU FBLN5 FBXL22 FBXO30 FBXO32 FCHSD2 FGF2 FGFR1 FILIP1 FIS1 FKBP10 FLNB FLNC FLOT1 FMO3 FN1 FNIP1 FOS FOSB FOXC1 FOXC2 FOXS1 FRYL FSTL1 FSTL3 FTH1 FTL FUCA1 FXYD5 FYCO1 GABARAP GABPB2 GABRE GADD45G GAPDH GAS6 GATA6 GCLC GCLM GDF15 GDI2 GEM GGNBP2 GJA1 GK GLIS2 GLRX3 GLUD1 GNA13 GNAI2 GNB2 GNB4 GNG5 GNL3 GOLGA4 GOLGB1 GORASP2 GPC6 GPRASP1 GPSM2 GPX1 GPX4 GRINA GRIP2 GSN GSTM1 GTF2B GTPBP4 GUCY1A1 GXYLT2 H1-0 H1-2 H2AJ H2AZ1 H3-3A H3-3B HBP1 HDAC9 HDGF HELZ HERPUD1 HEYL HIF1A HIGD1A HINT1 HIP1 HLF HMGB1 HNRNPA2B1 HNRNPDL HNRNPF HNRNPK HNRNPL HOXA3 HOXB2 HPCAL1 HPRT1 HRAS HRCT1 HSP90AA1 HSP90AB1 HSPA1A HSPA1B HSPA8 HSPA9 HSPB1 HSPB2 HSPB7 HSPH1 ID1 ID2 ID3 ID4 IER3 IER5 IFITM2 IFITM3 IFT81 IGFBP5 IGSF8 IMP3 INF2 INSIG2 IRAG1 IRF2BPL ISCU ITGA8 ITGA9 ITGBL1 ITIH4 ITPR1 ITPRIPL2 JUN JUND KALRN KCMF1 KCNAB1 KDELR3 KIF13B KIN KLF2 KLF6 KLF9 KMT2E KPNA4 KPNB1 LAMA2 LAMTOR4 LANCL3 LARGE1 LARP4B LARS2 LBH LDHA LGALS1 LGMN LHFPL6 LIMCH1 LMNA LNPEP LOX LOXL1 LPP LRRC59 LSM6 LTBP2 LTBP4 LUC7L2 MACF1 MAF1 MAGED2 MANBAL MAP1A MAP2K3 MAP3K20 MAP3K7CL MAPK8IP3 MAPKAPK2 MARCHF5 MARK1 MAST4 MAT2B MAX MBD3 MCM6 MDH2 MDM2 MERTK MFAP4 MFAP5 MFGE8 MGAT1 MGP MICAL2 MICAL3 MICOS10 MID1IP1 MLXIP MMADHC MMP2 MOB4 MORC3 MPC2 MPDZ MRPL15 MRPL17 MRPL18 MRPL20 MRPL30 MRPS18B MSRB1 MTPN MUSTN1 MXRA8 MYBL1 MYCBP2 MYH10 MYH11 MYL12A MYLK MYLK4 MYO9B MYOM1 NACA NAPEPLD NAV2 NDUFA11 NDUFA12 NDUFA2 NDUFA6 NDUFA7 NDUFA8 NDUFB11 NDUFB4 NDUFB6 NDUFB7 NDUFB8 NDUFB9 NDUFV2 NEDD9 NET1 NEXN NFE2L2 NFIB NFIC NFIX NFKBIA NHSL2 NIBAN2 NINJ1 NMD3 NME1 NMT1 NOP53 NOP58 NOX4 NPEPPS NPM1 NPNT NPR1 NR1D1 NR1D2 NR4A2 NRBF2 NRDC NSMCE3 NSMCE4A NSRP1 NTRK3 NUAK1 NUCKS1 NUDCD2 NUPR1 ODC1 OGN OLFM1 ORMDL3 OSER1 OSR1 OST4 P4HA1 P4HB PAK1IP1 PAMR1 PARD3B PARK7 PAXBP1 PBRM1 PBX1 PCBP1 PCBP2 PCDH7 PCOLCE2 PCSK5 PDCD10 PDCD6 PDE3A PDE4B PDGFC PDLIM4 PDLIM5 PDLIM7 PDZD2 PELI1 PER1 PER2 PER3 PERP PFDN4 PFDN5 PFKFB3 PFKP PHLDA3 PI16 PKD1 PKDCC PKP4 PLAT PLEKHA1 PLEKHA5 PLOD2 PLPP1 PLPP3 PMEPA1 PMM1 PMP22 PNISR PNPLA2 PNRC1 PNRC2 POLD4 POLR1D POLR1F POR PPIA PPIC PPIG PPP1CA PPP1R10 PPP1R12A PPP1R14B PPP2CA PPP2R2A PRDX1 PRDX5 PRKG1 PRMT1 PRNP PRP4K PRPF40A PRSS23 PSMA1 PSMA2 PSMA3 PSMA4 PSMA5 PSMA6 PSMA7 PSMB1 PSMB3 PSMB4 PSMB5 PSMC1 PSMC2 PSMC3 PSMC6 PSMD1 PSMD11 PSMD14 PSMD6 PSMD7 PSMD8 PTMA PTP4A1 PTP4A3 PTPRD PTPRZ1 PTTG1IP PUF60 PXDC1 QSOX1 RAB11A RAB18 RAB1A RAB2A RAB5A RAB9A RABGGTB RAC1 RACK1 RALBP1 RALGAPA2 RAMP1 RAN RAP1A RAP1B RARS1 RASAL2 RASGRP2 RASL11B RBBP7 RBM3 RBM4B RBM7 RBMS1 RBMXL1 RCAN1 REEP3 REEP5 RER1 RGS3 RGS5 RHEB RHOB RHOBTB1 RHOC RIOK3 RLF RMND1 RMND5A RNF11 RNF138 RNF169 RNF19A RNF4 RNH1 ROCK1 ROCK2 ROMO1 RPL10A RPL11 RPL12 RPL13 RPL13A RPL14 RPL17 RPL18 RPL18A RPL19 RPL21 RPL22 RPL23 RPL24 RPL26 RPL27 RPL27A RPL28 RPL29 RPL3 RPL30 RPL32 RPL34 RPL35A RPL36 RPL36AL RPL37 RPL37A RPL38 RPL39 RPL4 RPL41 RPL5 RPL6 RPL7 RPL8 RPL9 RPLP0 RPLP1 RPLP2 RPS10 RPS11 RPS12 RPS13 RPS14 RPS15 RPS15A RPS16 RPS17 RPS18 RPS19 RPS2 RPS20 RPS21 RPS23 RPS24 RPS25 RPS26 RPS27 RPS27A RPS27L RPS28 RPS29 RPS3 RPS4X RPS5 RPS6 RPS7 RPS8 RPS9 RPSA RRAGA RRAGC RSL1D1 RSRP1 RTF1 RTN4 RWDD1 RXYLT1 RYR2 S100A1 S100A10 S100A4 S100A6 SACS SAR1A SAT1 SBDS SCAND1 SCAPER SCARA3 SCARB2 SCOC SCP2 SCUBE3 SCX SEC61B SEC61G SEC62 SELENOF SELENOM SELENOS SERF2 SERP1 SERPINF1 SERPINH1 SERTAD1 SF3B6 SFR1 SFRP2 SGCD SGK1 SH3BGRL3 SH3PXD2A SHC1 SIDT2 SIRAL2 SLC35E4 SLC38A11 SLC39A14 SLC3A2 SLC43A3 SLC4A3 SLC5A3 SLC6A6 SLC6A9 SLC8A1 SLCO3A1 SMAD6 SMAP1 SMDT1 SMIM15 SMNDC1 SNCG SNRPB SNRPB2 SNRPD2 SNRPE SNU13 SNW1 SNX17 SORBS2 SORL1 SOX4 SOX6 SPARC SPARCL1 SPCS1 SPEG SPOP SPTBN1 SQSTM1 SRCAP SRP14 SRP19 SRP72 SRP9 SRSF3 SSB SSR3 SSR4 STAT3 STBD1 STK38L STRAP SULF1 SULF2 SUMO1 SUMO2 SUMO3 SURF4 SUSD6 SVIL SYNC SYNE2 SYNPO SYNPO2 SYT11 TAB2 TAFA1 TAGLN2 TASOR TBC1D15 TBCA TBX18 TCAP TCEA3 TCF25 TEF TET1 TGFB1 TGFB2 THRA THRB THSD4 TIMM10B TIMM17A TIMM8B TINAGL1 TJP2 TLN1 TM4SF1 TMED10 TMED2 TMED9 TMEM132A TMEM167A TMEM43 TMEM47 TMSB4X TMTC2 TNC TNFRSF1A TNIK TNRC18 TNS1 TOB1 TOB2 TOMM20 TOMM22 TOR1AIP2 TPPP3 TPT1 TRAPPC4 TRAPPC6B TRIM24 TRIM47 TRPM7 TSPAN4 TSPO TUBA1C TUBB TUBB4B TULP4 TWF1 TXNDC17 TXNIP TXNL1 U2AF1 UBA2 UBALD2 UBE2A UBE2B UBE2M UBE2S UBN2 UBQLN1 UBXN1 UFC1 UNC50 UNC5C UQCR10 UQCR11 UQCRB UQCRC2 UQCRFS1 UQCRQ USP53 UTP3 UTRN VAPA VAT1 VCAN VCL VCP VDAC3 VPS26A VPS36 WASF2 WBP11 WWP1 WWP2 WWTR1 XRN1 YIPF4 YPEL5 YTHDF2 YWHAE ZC2HC1A ZCCHC17 ZCRB1 ZEB2 ZFAND5 ZFP36L1 ZFP36L2 ZFP91 ZMAT3 ZMYM5 ZSWIM8 ZYX

Column: jci-134-173448-s025.xlsx-FV2-gene
Genes (559): ABCC9 ABI3BP ABLIM1 ACKR3 ACTA2 ACTG1 ACTN4 ADAMTSL2 ADARB1 ADD3 AEN AFF2 AHNAK AK1 AKAP12 AKAP13 ANGPTL1 ANGPTL2 ANXA1 ANXA5 ANXA8 APBB2 APLP2 AR ARAP1 ARF5 ARHGAP20 ARID5B ARL5A ARSK ASPA ASPN ASS1 ATF5 ATOX1 ATP1A2 ATP1B3 ATP2A2 ATP5IF1 ATP5ME ATP5MG ATP5MK B2M B4GALT1 BACE2 BANF1 BAX BCL2L1 BICC1 BOC BOLA2 BST2 BTG1 C3 C4B CACNA1G CACNA2D1 CALD1 CALR CAMK2N1 CAPG CAVIN3 CBX5 CCDC80 CCN4 CCN5 CCND2 CCNG1 CD34 CD44 CD55 CDC42EP2 CDKN1A CEBPB CERK CFH CGREF1 CHCHD10 CHMP2A CHPT1 CILP CIRBP CKB CLEC11A CLEC14A CLEC2D CLEC3B CLMP CLOCK CLU CNN2 COL12A1 COL15A1 COL3A1 COL4A3 COL4A4 COL4A5 COL4A6 COL6A1 COL6A2 COL6A6 COL8A1 COLEC12 COMMD3 COMP COX17 COX4I1 COX5B COX6A1 COX6B1 COX6B2 COX6C COX7B COX7C COX8A COXFA4L2 CP CPE CPED1 CPQ CREB5 CRELD2 CRISPLD1 CRISPLD2 CRLF1 CRYAB CSF1 CSTB CTHRC1 CTNNB1 CTSD CXCL16 CYB5R3 CYTL1 DAAM1 DBI DBP DCLK1 DCN DCXR DDAH2 DDIT4 DDIT4L DDR2 DIO2 DMD DNAJA1 DNAJC3 DOK1 DPT DYNLL1 DYNLRB1 ECM1 ECM2 EDA2R EGR1 EI24 EIF2S2 EIF4A2 EIF4EBP1 ELN ELOB EMP2 ENPP3 ENTPD2 EPB41L2 EPHA3 EPHX1 EPS15 ERGIC3 EXOC4 EZR FABP4 FAM20C FAS FAT1 FAU FBLN1 FBLN5 FBN1 FERMT2 FEZ1 FGF7 FGL2 FHL2 FKBP4 FLT1 FMNL2 FMOD FN1 FNDC1 FOSB FOXS1 FST FTL FUCA1 FXYD1 FXYD6 FZD2 GABRA3 GADD45G GAS1 GAS6 GASK1B GDF10 GDF15 GFRA2 GJA1 GLG1 GLUL GOLGB1 GPNMB GPRASP1 GPX3 GRIA3 GSN GUCY1A1 GXYLT2 H1-2 H2AJ H2AZ1 H3-3B HDLBP HERPUD1 HEXA HEXB HEYL HINT1 HMOX1 HOOK3 HOXA7 HSP90AB1 HSP90B1 HSPA1A HSPA1B HSPA5 HSPA8 HSPB1 HTRA1 HTRA3 ICAM1 ID1 IER2 IER3 IFITM3 IGF1 IGFBP5 IGFBP7 ILDR2 IRF2BPL ISLR ITGBL1 ITIH5 ITM2B ITPR1 JAG1 JUN JUND KCNE4 KCNT2 KDELR3 KIF13B KLF2 KLF4 LAMA2 LAMC3 LAPTM4A LGALS1 LGALS3 LMNA LNX1 LOX LOXL3 LPAR1 LPL LRP1 LRRC17 LSAMP LTBP1 LTBP2 LTBP4 LUM LY6E LY6S MACF1 MAFB MAGT1 MAN2A1 MANF MAP1B MAP1LC3B MAST4 MATN2 MBD1 MDM2 MEOX1 MFAP4 MFGE8 MIF MME MMP3 MPC1 MPZL1 MRPL52 MRPL57 MSX1 MUSTN1 MYADM NAV1 NBL1 NCAM1 NCOR2 NDUFA11 NDUFA2 NDUFA3 NDUFA6 NDUFA7 NDUFB6 NDUFB7 NEDD4 NFIA NFIC NFIX NFKBIA NOTCH3 NPAS2 NR3C1 NTF3 NTN1 NTN4 NTRK3 NUCKS1 NUPR1 OAT ODC1 OGN OLFML2A OMD OSMR OSR1 OSTC P4HA1 PAM PAPPA PAPSS2 PAX1 PCOLCE PCOLCE2 PDAP1 PDGFRA PDGFRL PDIA3 PDIA6 PDLIM1 PDLIM2 PECAM1 PERP PET100 PEX5L PHLDA1 PHLDA3 PHLDB2 PI15 PI16 PICALM PKD2 PLEKHA6 PLIN3 PLK2 PLOD2 PLPP3 PLTP PLXDC2 PLXNB2 PMM1 PMP22 POR POSTN PPP1R10 PRDX5 PRSS12 PSMA3 PSMB3 PSMD8 PTCH1 PTGFR PTGS2 PTHLH PTP4A3 RAMP2 RAP2B RARRES2 RASSF3 RBM3 RBMS3 RCAN1 RECK RFTN1 RGS5 RHOJ RHOQ RNF130 ROMO1 RPL10 RPL12 RPL13A RPL18 RPL18A RPL19 RPL21 RPL22 RPL24 RPL26 RPL28 RPL29 RPL32 RPL36 RPL37 RPL37A RPL38 RPL39 RPL41 RPL6 RPLP2 RPS11 RPS15 RPS15A RPS17 RPS18 RPS19 RPS2 RPS21 RPS26 RPS27 RPS27L RPS28 RPS29 RPSA RSRP1 RUNX1 RUNX1T1 S100A10 S100A6 SASH1 SCAND1 SCARA5 SCN1B SDF2L1 SEC11C SEC14L1 SEC31A SEC61G SELENOP SELENOW SEMA3C SERPINE1 SERPINE2 SERPINF1 SERPINH1 SFRP1 SFRP4 SGK1 SH3D19 SH3KBP1 SH3PXD2A SIN3B SIVA1 SLC29A1 SLC43A3 SLC6A6 SLC7A2 SLIRP SLIT3 SMIM5 SMOC1 SMOC2 SMPDL3A SNCG SNX18 SOCS1 SOX4 SOX9 SPCS2 SPP1 SPSB1 SPTAN1 SPTBN1 SQSTM1 SRPX2 ST3GAL4 STEAP4 SULF1 SULF2 SUMO3 SUSD6 SVEP1 SVIL TAGLN TCEA3 TCEAL3 TCF21 TCF4 TECR TEF TGFB1 TGFB3 TGFBI THBD THBS1 THBS2 THRA THSD4 THY1 TIMP1 TMCC3 TMED3 TMEM100 TMEM176A TMEM176B TMEM204 TMEM43 TMEM47 TMEM64 TNC TNFRSF11B TNFRSF12A TPPP3 TSC22D1 TSC22D3 TSPAN11 TSPAN4 TUBA1A TUBA1B TUBB2A TUBB4B TULP4 UBL5 UBTF UGDH UQCC2 UQCR10 UQCR11 UQCRQ VCAM1 VEGFD VMP1 VPS36 VWA1 WFDC1 WNT5A WWTR1 XBP1 XPNPEP1 YBX3 ZBTB20 ZEB1 ZEB2 ZFP36L1 ZMAT3

Column: jci-134-173448-s025.xlsx-FV3-gene
Genes (559): ACTA2 ACTN1 ACTN4 ADAM33 ADAMTS1 ADAMTSL1 ADARB1 ADCY5 ADGRL2 AEN AHNAK AHSA1 AKAP6 AKAP9 ANLN ANXA3 AOC3 APLP2 APOE AQP1 ARHGEF12 ARL4A ARPC1B ART3 ASAP2 ASB2 ASPH ASPN ATF3 ATOX1 ATP2A2 ATP2B4 ATP5IF1 ATP5ME ATP5MF ATP5MG ATP5MK AURKAIP1 AUTS2 B3GALNT2 BAX BCAM BGN BNIP2 BOLA2 BTG1 CACNA2D1 CACYBP CALD1 CARD19 CCDC141 CCDC3 CCDC42 CCN1 CCND2 CCNG1 CD81 CDC42EP3 CDH13 CDKL5 CDKN1A CDO1 CEBPB CFH CHD6 CHMP2A CIRBP CITED2 CKB CLOCK CLTC CLU CNN1 CNN3 COL14A1 COL1A1 COL3A1 COL4A1 COL4A2 COL4A5 COL4A6 COMMD3 COX20 COX4I1 COX5B COX6A1 COX7A2 COX7B COX7C CPE CPED1 CPQ CRIM1 CRIP2 CRISPLD1 CRTC3 CRYAB CSRP2 CSTB CTNNA3 CTSL CXCL12 CYB5R3 DBI DBP DCXR DDIT4 DDT DDX17 DDX3Y DEGS1 DENND2B DES DGKB DHRS3 DIAPH2 DMD DNAJA1 DNAJB1 DNAJB4 DPYSL3 DSP DST DUSP3 DYNLL1 ECM2 EGR1 EHD4 EI24 EIF3F EIF4A2 EIF4G2 ELOB EMB EMP3 ENAH ENPP2 ENY2 EPHX1 EXT1 F2R F3 FAM13C FAU FBLIM1 FBLN5 FBXL22 FBXO30 FBXO32 FERMT2 FEZ1 FEZ2 FILIP1 FILIP1L FKBP10 FKBP4 FLNC FMO2 FN1 FOS FOSB FRYL FRZB FTL FUCA1 FXYD5 FYCO1 GABRE GAS1 GASK1B GDF10 GDI2 GEM GJA1 GLG1 GLUL GNAI1 GNB2 GOLGA3 GOLGA4 GOLGB1 GPC3 GPC6 GPRASP1 GRB14 GSTM1 GUCY1A1 GUCY1B1 GXYLT2 H1-0 H1-2 H2AJ H2AZ1 H3-3A H3-3B HAUS8 HIGD1A HINT1 HIP1 HLF HMGB1 HNRNPC HRCT1 HSP90AA1 HSP90AB1 HSPA1A HSPA1B HSPA4 HSPA4L HSPA5 HSPA8 HSPB1 HSPB6 HSPD1 HSPH1 HTRA1 ID1 ID3 ID4 IER3 IER5 IFITM3 IFT43 INSIG2 IRAG1 ITGA8 ITGA9 ITGB5 ITGBL1 ITPR1 JOSD2 JPH2 JUN KCNAB1 KCNJ15 KCNJ8 KCNK3 KCNMB1 KLF2 KLF9 LAMA4 LANCL3 LARGE1 LARS2 LBH LDB3 LDHA LGALS1 LGMN LIMCH1 LIMS2 LMCD1 LMNA LNPEP LOXL1 LPP LRRC17 LRRFIP1 LRRTM3 LSM4 LTBP2 LTBP4 MACF1 MAGED2 MAP1A MAP1B MAP3K20 MAP3K7CL MAP7D1 MARK1 MAST4 MCAM MEF2C MFAP4 MFAP5 MFHAS1 MGP MICAL2 MIF MMP2 MPC1 MRPL20 MSRB1 MTHFD2 MTUS2 MXRA8 MYH10 MYH11 MYL6 MYLK MYLK4 MYO9B MYOCD MYOM1 NAPEPLD NAV2 NBEAL1 NBL1 NDUFA11 NDUFA2 NDUFA6 NDUFA7 NDUFB4 NDUFB6 NDUFB7 NDUFB9 NDUFV2 NEDD4 NEXN NFIB NFIL3 NFKBIA NIBAN1 NINJ1 NOX4 NPC2 NPNT NPR1 NPY1R NR1D2 NRTN NTRK3 OGN OPTC OSBPL3 OSR1 OTUD1 OXCT1 P4HA1 PCDH7 PCOLCE2 PCSK5 PDAP1 PDE3A PDE4DIP PDGFD PDLIM1 PDLIM3 PDLIM5 PDZD2 PER1 PER3 PFKP PGM5 PHACTR1 PHLDA3 PKDCC PKP4 PLEKHO1 PLS3 PMP22 POLR2A POR PPIA PPIC PPP1CB PPP1R10 PPP1R12A PPP1R12B PPP1R14A PPP1R1B PRRX2 PRSS23 PSMA3 PSMA4 PSMB1 PSMB3 PSMD8 PTGIS PTMA PTPRD PTPRZ1 QPCT QSOX1 RALGAPA1 RAMP1 RANBP2 RASGRP2 RASL11A RASL12 RASSF3 RBM3 RCAN2 REEP5 RGS5 RND3 ROCK1 ROCK2 ROMO1 RPL11 RPL12 RPL13 RPL13A RPL14 RPL18 RPL18A RPL19 RPL21 RPL22 RPL23 RPL24 RPL26 RPL27A RPL28 RPL29 RPL30 RPL32 RPL34 RPL35 RPL35A RPL36 RPL36A RPL37 RPL37A RPL38 RPL39 RPL41 RPL6 RPLP0 RPLP1 RPLP2 RPS10 RPS11 RPS13 RPS14 RPS15A RPS16 RPS17 RPS18 RPS19 RPS2 RPS20 RPS21 RPS24 RPS25 RPS26 RPS27 RPS27A RPS27L RPS28 RPS29 RPS4X RPS8 RPSA RRAD RSRP1 RYR2 S100A1 S100A10 S100A11 S100A13 S100A4 S100A6 SACS SAMD4A SAT1 SCARA3 SCARB2 SCD SCUBE3 SEC61B SEC61G SEC62 SELENOM SERPINE1 SERPINH1 SFRP2 SGCD SGCG SGK1 SH3BGR SIN3B SLC22A1 SLC43A3 SLC4A3 SLC6A6 SLIRP SLMAP SMOC1 SNRPE SOD3 SORBS2 SORL1 SOX4 SOX9 SPARC SPCS1 SPTBN1 SRP9 SSBP4 SSR4 STAT3 STBD1 STIMATE STIP1 SULF1 SULF2 SUMO2 SUMO3 SUSD5 SVIL SYNC SYNE2 SYNPO2 TAFA1 TCAP TEF TENT5A TGFB1 TGM2 THRA THSD4 TIMP1 TIMP2 TIMP4 TINAGL1 TLN1 TM4SF1 TM6SF1 TMEM47 TNFAIP6 TNFRSF12A TNFRSF1A TNRC18 TNS1 TNXB TOB1 TPM1 TPM4 TPPP3 TSHZ2 TSPAN2 TSPAN4 TSPO TTC28 TTLL7 TUBB TXNIP UBC UBE2I UNC5C UQCR10 UQCR11 UQCRB UQCRQ UTRN VCAM1 VCL VIM VLDLR WIF1 WTIP WWP2 XIRP1 YPEL2 ZBTB16 ZBTB20 ZFHX3 ZFP36L1

Column: jci-134-173448-s025.xlsx-FV4-gene
Genes (1418): AARS1 ABCC5 ABCC9 ABCD3 ABCE1 ABCF1 ABHD13 ABHD14B ABHD17B ABI1 ABI3BP ABRA ABRACL ABRAXAS2 ACADL ACBD3 ACIN1 ACTA2 ACTB ACTG1 ACTG2 ACTN1 ACTN4 ACTR1A ACVR1 ADAM33 ADAMTS1 ADAMTS10 ADAMTSL5 ADD1 ADD3 ADH5 AEN AFG2A AGO2 AGO3 AHCTF1 AHNAK AHNAK2 AKAP6 AKIRIN1 ALCAM ALDH2 ALDOA ALG14 ANGPTL2 ANKRD26 ANKRD52 ANP32A ANTXR1 ANXA1 ANXA11 ANXA2 ANXA4 ANXA5 AOC3 AP2A2 AP3S1 APAF1 APLP2 AQP1 ARAP2 ARC ARCN1 ARFGAP2 ARHGAP23 ARHGDIA ARHGEF2 ARHGEF25 ARID1A ARIH2 ARL3 ARL4A ARL5A ARL6IP4 ARL6IP6 ARMC10 ARMC9 ARMCX1 ARPC5L ARRDC3 ASAP2 ASB3 ASCC3 ASH1L ASNS ASPH ASPN ASXL1 ATAD2B ATE1 ATF4 ATF5 ATF6 ATF7IP ATG12 ATG3 ATG7 ATOX1 ATP1B1 ATP2A3 ATP5F1A ATP5MK ATP5PO ATP6V0B ATP6V1E1 ATP6V1G1 ATP6V1H ATP8B1 ATP9A ATXN7L3B AUTS2 B2M BAG1 BAG6 BANF1 BAP1 BAX BAZ1A BBC3 BCAM BCL10 BCL6 BDP1 BET1L BEX3 BEX4 BHLHE40 BMP2 BNIP2 BOLA2 BPNT2 BRD2 BRD3 BRD4 BRIP1 BRIX1 BRWD1 BTD BTG2 CACNA2D1 CALD1 CALR CAMLG CAMTA1 CAND1 CAPRIN1 CAPZB CARHSP1 CARMIL1 CARNMT1 CARS1 CASP4 CAV1 CAVIN3 CBFA2T3 CBLL1 CBR1 CBX3 CBX5 CCDC107 CCDC137 CCDC174 CCDC42 CCDC59 CCDC68 CCDC82 CCL25 CCN1 CCN2 CCN5 CCND2 CCNG1 CCNT2 CCSER2 CCT5 CD151 CD200 CD63 CD74 CDC14B CDC34 CDC42EP3 CDC73 CDH13 CDK11B CDK16 CDK9 CDKN1A CDKN1B CDKN2AIP CEBPB CEBPG CEBPZ CEP135 CEP20 CEP57 CFH CFL1 CGNL1 CGREF1 CHAC1 CHCHD2 CHD6 CHD9 CHIC2 CHKA CHMP4C CHP1 CHPF CHUK CIDEA CILK1 CIRBP CITED2 CKAP4 CKB CKS2 CLCN4 CLK3 CLK4 CLU CMPK1 CNIH1 CNN1 CNN3 CNOT11 CNOT12 COA5 COL12A1 COL14A1 COL15A1 COL3A1 COL4A1 COL4A2 COL4A4 COL4A5 COL4A6 COL5A2 COL6A1 COL6A2 COL8A1 COMMD3 COMT COP1 COPB2 COPS3 COPS9 COX19 COX20 COX4I2 COX6A1 COX6B2 COX8A CPE CPEB4 CPED1 CPNE2 CPOX CPQ CREB1 CREB3 CREB5 CREBRF CRELD2 CRISPLD1 CRISPLD2 CRK CRLF1 CRLS1 CRYAB CSF1 CSNK1D CSNK1G1 CSPP1 CSRNP1 CSRP2 CSTB CTDSPL CTNNA1 CTSC CTSD CTSL CUL3 CUL5 CWC15 CXCL12 CYBA CYCS CYFIP1 CYLD DAP3 DBI DCAF10 DCAF17 DCN DCTN4 DCUN1D5 DCXR DDIT3 DDR2 DDX17 DDX39A DDX3X DDX3Y DDX52 DDX54 DEGS1 DENND4A DHX29 DHX36 DHX40 DIAPH2 DKK3 DMD DMTF1 DMXL1 DNAJA1 DNAJA4 DNAJB1 DNAJB11 DNAJB2 DNAJB5 DNAJB6 DNAJB9 DNAJC2 DNAJC25 DNAJC3 DNM3 DPH3 DPM1 DPT DPY19L1 DPYSL3 DR1 DST DUSP1 DUT DYNLL1 DYNLL2 DYNLT3 ECE1 ECH1 ECM1 ECM2 EEF1D EEIG2 EFEMP2 EFHD1 EGR1 EHBP1L1 EHD4 EI24 EID1 EIF1AX EIF2B1 EIF2S2 EIF3A EIF4EBP1 EIF4G2 EIF5 EIF5B ELF2 ELK4 ELN ELOC EMB EMC10 EML2 EMP1 EMP3 ENAH ENO1 ENTPD1 ENTPD2 ENY2 EP300 EPC1 EPDR1 EPHA3 EPHA7 EPRS1 ERAP1 ERCC5 ERCC6L2 ERGIC2 ERGIC3 ERI1 ERRFI1 ESCO1 ESD ESF1 ETF1 ETFA ETHE1 ETS2 EVC2 F2R F3 FABP4 FAM107B FAM133B FAM13C FAM53B FAM76A FAM8A1 FAS FAU FBLIM1 FBLN1 FBLN2 FBLN7 FBRS FBXL20 FBXL22 FBXO2 FBXW11 FBXW7 FBXW9 FCHSD2 FDX2 FEM1B FERMT2 FEZ1 FGL2 FIBP FILIP1 FIP1L1 FIS1 FKBP3 FKBP4 FLNC FLT1 FLVCR1 FMO2 FN1 FNIP1 FOS FOSB FOSL1 FOSL2 FOXO3 FOXP1 FOXP2 FOXS1 FSTL1 FTH1 FTL FUCA1 FXYD1 FXYD5 FYTTD1 FZD2 GAA GABRA3 GADD45A GADD45B GADD45G GAPDH GAPVD1 GATA6 GATAD2A GCFC2 GCLC GCLM GGCT GGNBP2 GIGYF2 GIT2 GK GLIPR2 GLS GLUD1 GNA13 GNAI1 GNB4 GNL3 GOLGA7 GORAB GOSR2 GPC3 GPC6 GPR180 GPRASP2 GPX1 GRINA GSN GSTM1 GSTM2 GSTO1 GTF2I GTF3C2 GTF3C3 GTPBP4 GTSE1 GUCY1A1 GUCY1B1 GUK1 GXYLT2 GYG1 H1-2 H2AJ H3-3A H3-3B HACD4 HADHA HAT1 HBP1 HDLBP HEBP1 HERC2 HERPUD1 HES1 HEXB HIPK3 HK1 HK2 HLF HM13 HMBS HMG20B HMGB2 HMGN1 HMGN3 HMGN5 HMOX1 HNRNPA2B1 HNRNPL HNRNPUL2 HOXA3 HPCAL1 HPRT1 HRAS HRCT1 HSD17B11 HSP90AA1 HSP90AB1 HSP90B1 HSPA14 HSPA1A HSPA1B HSPA5 HSPA8 HSPA9 HSPB1 HSPB2 HSPB6 HSPD1 HSPE1 HSPH1 HTRA3 HTT HYOU1 ICE1 IDE IER2 IER3 IFI30 IFIT2 IFITM3 IFNGR2 IFRD1 IFT43 IGF1R IGF2 IGFBP2 IGFBP7 IGSF8 IKZF2 IKZF5 IL6ST ILKAP IMMT IMP4 IMPACT IMPDH2 INAFM2 INF2 ING4 INHBA INKA2 INO80 INPP5A INPPL1 IP6K1 IQGAP1 IRAG1 IRS2 ISCU IST1 ITGA10 ITGA8 ITGA9 ITGAV ITGBL1 ITIH2 ITIH4 ITIH5 ITPA ITPR1 JAGN1 JAK1 JUN JUNB JUND KANK2 KANSL1L KCMF1 KCNJ15 KCNK3 KCNMB1 KDELR2 KDELR3 KDM5A KDM6A KDM6B KDSR KHSRP KIF13A KIF13B KIF16B KIRREL1 KLF4 KLF6 KLF7 KLF9 KLHL12 KLHL21 KLHL24 KNOP1 KPNA1 KPNA6 KRIT1 LAPTM4B LARP4B LARS2 LATS1 LBH LDB3 LDHA LDHB LGALS3 LGMN LGR6 LHFPL6 LIMCH1 LITAF LLPH LMCD1 LMNA LNPEP LOX LOXL1 LOXL2 LPP LRBA LRIG3 LRP1 LRRC8A LRRC8D LSM12 LSM3 LTBP2 LTBP4 LUC7L LUC7L2 LUM LY96 LYPLA1 LYSMD3 LYST LZTFL1 LZTS3 M6PR MACF1 MACO1 MAFB MAFK MAGED1 MAGED2 MAGT1 MAMDC2 MANBAL MANF MAP1A MAP1B MAP1LC3A MAP2K3 MAP3K3 MAP3K7CL MAPK1IP1L MAPK6 MARCHF7 MARVELD1 MATN2 MBNL2 MCAM MDM2 ME1 MED13L MED21 MED4 MED7 MED8 MEF2C METAP1D MFAP5 MFF MFGE8 MFN2 MGAT1 MGLL MGP MIA3 MICAL3 MICU1 MINDY3 MMD MMP2 MOB1B MORC3 MORF4L2 MPC1 MPDZ MPHOSPH8 MPND MPST MPV17L2 MPZL1 MRI1 MRPL24 MRPL37 MRPL42 MRPL52 MRPS18B MRPS5 MSI2 MSN MSRA MSRB2 MTCH2 MTUS1 MUSTN1 MYADM MYBL1 MYH10 MYH11 MYL6 MYL9 MYLIP MYLK MYLK4 MYO9A MYOF NAA15 NAMPT NAP1L1 NARF NARS1 NASP NAV2 NBEAL1 NCALD NCAM1 NCBP3 NDN NDRG3 NDUFA1 NDUFA6 NDUFB6 NDUFS5 NDUFV2 NECAP1 NECAP2 NEDD4 NEDD9 NEK4 NEK7 NES NFATC3 NFE2L2 NFIB NFKB1 NFKBIA NFYA NIBAN1 NIBAN2 NINJ1 NIP7 NKD1 NKTR NLN NMT1 NOB1 NOL8 NOP16 NOP53 NOX4 NPC2 NPNT NPY1R NR1D1 NR1D2 NR4A1 NRBF2 NRDC NREP NSMCE4A NSRP1 NT5C NT5C3B NTN4 NTRK3 NUAK1 NUCB2 NUCKS1 NUDCD2 NUP153 NUP50 NUPR1 OAT ODC1 OGFOD2 OGN OLFML2B OPTC ORC6 OSER1 OSMR OSR1 OXCT1 P4HA1 P4HB PACSIN2 PALS1 PAM PARG PAXBP1 PBDC1 PBRM1 PBXIP1 PCBP1 PCDH7 PCNP PCNX1 PCOLCE2 PCSK5 PDAP1 PDCD5 PDCL3 PDE3A PDE5A PDHB PDIA3 PDIA4 PDLIM7 PDS5A PDZD8 PECAM1 PEG3 PERP PFDN4 PFKFB4 PFN1 PGF PGRMC1 PHF10 PHGDH PHLDA3 PHLDB2 PHOSPHO2 PHYH PI15 PIAS1 PICALM PID1 PIK3C2A PIM1 PIM3 PIP4P2 PIP5K1A PITPNB PJA1 PJA2 PKD1 PKN2 PKP4 PLAA PLAT PLBD2 PLCB1 PLEKHA5 PLEKHB2 PLEKHG2 PLGRKT PLOD2 PLPP1 PLPP3 PLS3 PLSCR3 PMEPA1 PMM1 PNISR PNO1 PNP PNRC2 POGLUT3 POLE3 POLG POLK POLR1F POLR2A POSTN PPAN PPIG PPP1R10 PPP1R12A PPP1R14A PPP1R15A PPP2CA PPP2R3A PPP4R3B PPP6C PPT1 PRDX1 PRDX2 PRDX5 PRELP PREX2 PRNP PRPF39 PRPF40A PRR15 PRRC1 PRRC2C PRSS23 PSAP PSAT1 PSIP1 PSMA1 PSMA3 PSMA6 PSMA7 PSMB3 PSMC1 PSMC6 PSMD1 PSMD11 PSMD12 PSMD13 PSMD14 PSMD2 PSMD8 PSME1 PSME3IP1 PSME4 PTBP2 PTGIS PTGS2 PTMA PTP4A1 PTP4A2 PTP4A3 PTPA PTPRA PUM1 PVR PXDC1 PYCR2 QKI QSOX1 RABGEF1 RAMAC RAMP1 RANBP9 RAPGEF6 RAPH1 RARRES2 RASAL2 RASL11B RASSF1 RASSF3 RASSF4 RBAK RBM28 RBM3 RBM33 RBM5 RBM7 RBMS1 RBP1 RC3H2 RCAN1 RCAN2 RCC2 RCN1 RCN3 RDM1 RDX REEP5 RELL1 RFX7 RGS5 RGS7 RHEB RHOA RIC1 RICTOR RIN2 RLIM RMND5A RND1 RNF103 RNF11 RNF126 RNF146 RNF167 RNF181 RNF19A RNF38 RNF41 RNH1 RNPEPL1 RNPS1 ROCK1 ROMO1 RORA RPL12 RPL13A RPL15 RPL18A RPL23A RPL24 RPL29 RPL3 RPL35 RPL36 RPL36AL RPL37 RPL37A RPL38 RPL39 RPL41 RPLP0 RPLP2 RPN2 RPS17 RPS18 RPS19 RPS2 RPS21 RPS24 RPS27 RPS27L RPS28 RPS29 RPS6KC1 RPS9 RRAGA RRAGC RSBN1L RSL1D1 RSRC2 RSRP1 RTF2 RUNX1 RUSC2 RXYLT1 S100A11 S100A16 S100A4 S100A6 SAFB2 SAMD4B SAMD8 SAT1 SBF2 SCAMP3 SCAND1 SCD5 SCOC SCX SDC1 SDCBP SDCCAG8 SEC11C SEC22B SEC23B SEC61G SEC62 SELENOS SEMA3F SEMA5A SEPTIN8 SERF2 SERPINE2 SERPINH1 SERPINI1 SERTAD4 SESN2 SETD2 SETX SF3A3 SF3B2 SF3B3 SFRP2 SFT2D1 SGCB SGCD SGCE SGK1 SH3BGR SH3BGRL SH3PXD2A SHC1 SHOC2 SIAH1 SIDT2 SIRAL2 SIVA1 SKIL SLBP SLC16A7 SLC1A4 SLC25A3 SLC25A33 SLC25A4 SLC2A1 SLC30A4 SLC35F5 SLC39A10 SLC39A14 SLC3A2 SLC48A1 SLC6A6 SLC7A5 SLC8A1 SLU7 SMAD6 SMARCA5 SMARCB1 SMC1A SMC6 SMCO4 SMG7 SMIM15 SMOC1 SMTN SMURF1 SNRPA1 SNRPB2 SNRPD1 SNRPE SNRPG SNW1 SNX7 SOCS4 SORBS2 SORT1 SOST SP3 SPARC SPART SPINT2 SPOP SPOPL SPP1 SPSB1 SPTAN1 SPTBN1 SPTSSA SPTY2D1 SQSTM1 SREK1IP1 SRI SRP9 SRPK2 SRSF10 SRSF2 SRSF6 SRXN1 SSB SSNA1 SSR1 SSR3 SSR4 ST13 STAM STAT6 STIM1 STIMATE STIP1 STK38L STOX2 STRAP STT3A STX12 STX1A SULF2 SUMO1 SUMO3 SURF4 SUSD6 SVIL SWI5 SYDE2 SYF2 SYNC SYNE2 SYNPO2 SYT11 SYVN1 TAB2 TAF1 TAF1D TAGLN TAGLN2 TANC2 TAPT1 TARDBP TASOR TBC1D20 TCAF1 TCAP TCEA3 TCERG1 TCF4 TEAD1 TECR TES TEX9 TFRC TGFB1I1 TGFB2 THAP11 THRA TIMP1 TIMP3 TINAGL1 TJP1 TJP2 TLK2 TLN1 TM4SF1 TMBIM1 TMBIM4 TMED10 TMED2 TMEM11 TMEM128 TMEM140 TMEM160 TMEM167A TMEM167B TMEM222 TMEM248 TMEM258 TMEM43 TMEM47 TMEM50A TMEM60 TMSB10 TMSB4X TMX4 TNFAIP3 TNFRSF10B TNFRSF12A TNFRSF1A TNKS TNRC6A TNRC6B TNS1 TNXB TOB1 TOGARAM1 TOMM20 TOPORS TPD52L2 TPI1 TPM1 TPM2 TPP2 TPPP3 TPRKB TRA2B TRAPPC4 TRAPPC6B TRIB3 TRIM23 TRIM24 TRIM27 TRIM47 TRIP12 TRMT10C TRMT13 TRMT6 TRNAU1AP TRNT1 TRPM7 TRPS1 TSC22D1 TSG101 TSPAN4 TSPO TSPYL2 TSR1 TSR3 TSSC4 TTC14 TTC28 TUBA1A TUBA1B TUBB2A TUBB4B TUBGCP5 TULP4 TUT4 TXNIP TXNL1 TXNL4A TXNRD1 TYW5 U2SURP UAP1 UBA2 UBA3 UBA5 UBA52 UBAP1 UBC UBE2B UBE2G1 UBE2G2 UBE2J2 UBE2O UBE2W UBE2Z UBQLN1 UBTF UBXN1 UGDH UHMK1 UNC50 UNC5B UPF2 UQCRQ USE1 USP12 USP40 UTRN UVRAG VAT1 VCAM1 VCAN VCL VCP VCPIP1 VEZF1 VIM VMA22 VMP1 VPS26A VPS36 VPS4B VPS54 WAC WBP4 WDFY1 WDR26 WDR37 WDR43 WDR5 WHAMM WHR1 WIPI2 WNK1 WSB1 WWC2 WWP2 XRCC4 XRN2 YBX3 YIPF4 YPEL3 YPEL5 YTHDF1 YTHDF2 YWHAH ZBTB20 ZBTB41 ZC2HC1A ZC3H13 ZC3H15 ZC3HAV1 ZCCHC7 ZCRB1 ZDHHC4 ZDHHC5 ZEB1 ZEB2 ZFAND2A ZFAND3 ZFP36 ZFP36L1 ZFP91 ZFYVE9 ZHX3 ZKSCAN1 ZMAT3 ZMIZ1 ZMYM5 ZNF568 ZNHIT2 ZNRD2 ZRANB1 ZUP1 ZWINT ZZZ3

Column: jci-134-173448-s025.xlsx-FV5-gene
Genes (533): ABCC9 ABLIM1 ACKR3 ACTA2 ACTN1 ADAM33 ADAMTS1 ADAMTS15 ADAMTS2 ADAMTS5 ADAMTSL4 ADAMTSL5 ADD3 ADGRD1 ADH1A AEN AHNAK AIG1 AK1 AKAP12 ANGPTL1 ANGPTL7 ANTXR1 ANTXR2 ANXA1 ANXA2 ANXA3 ANXA5 APBB2 APOD APOE AR ARHGAP20 ARHGAP24 ARHGEF10 ARL6IP5 ART4 ASAP1 ASPN ASS1 ATF5 ATP2B4 ATP5MK B2M BAX BGN BLVRB BMP2 BMPER BOC BST2 BTG1 C2 C3 C4B C7 CADM3 CALD1 CALM1 CALR CAMKK2 CAST CAV1 CAVIN1 CAVIN3 CBX5 CCBE1 CCDC50 CCL7 CCN2 CCND2 CCNG1 CD109 CD200 CD248 CD302 CD34 CD55 CD9 CDC42EP2 CDH11 CDH13 CDK2AP2 CDKN1A CEBPB CFB CFH CHRDL1 CHST2 CIRBP CKB CLEC11A CLEC2D CLEC3B COL14A1 COL15A1 COL1A1 COL1A2 COL3A1 COL4A3 COL4A4 COL4A5 COL4A6 COL5A1 COL5A3 COL6A1 COL6A2 COL8A1 COMMD3 COMP COPZ2 COX5B COX6B2 COX6C COX8A CP CPNE8 CPQ CPXM1 CREB3L1 CREB5 CRELD2 CRIP1 CRIP2 CRISPLD2 CSF1 CSRP2 CST3 CSTB CTSD CTSH CTSK CXCL1 CXCL12 CYGB CYP1B1 CYTH3 DAAM1 DACT2 DAZAP2 DBN1 DBP DCXR DDAH2 DDIT4 DDX3X DKK3 DMD DNAJB11 DNAJC10 DNAJC3 DOCK9 DPEP1 DPP4 DPT DPYSL2 DPYSL3 DYNLL1 EBF1 ECM1 ECM2 ECSCR EFEMP1 EFEMP2 EFHD1 EI24 EIF1 EIF4A1 EIF4ENIF1 EMILIN2 EMP3 ENC1 ENPP3 ENTPD2 ERRFI1 EXOC4 F3 FABP4 FAS FAT1 FBN1 FER FERMT2 FGF7 FHL2 FKBP2 FKBP4 FKBP5 FLNB FLRT2 FMO1 FMO2 FMO3 FMOD FN1 FNDC1 FST FSTL1 FUCA1 FXYD6 FYN FZD1 FZD4 G0S2 GADD45G GALNT15 GAS1 GAS6 GAS7 GDA GDF10 GDF15 GLUD1 GLUL GPX3 GRIA3 GSN GSTA3 H1-0 H1-2 H2AJ H3-3B H6PD HAS1 HERPUD1 HEXA HEXB HHIP HIF1A HINT1 HMCN2 HMGB1 HMGB2 HNRNPA1 HP HSD11B1 HSP90AA1 HSP90AB1 HSP90B1 HSPA1A HSPA1B HSPA4L HSPA5 HSPA8 HSPB8 HSPH1 HTRA1 HTRA3 ICAM1 ID1 ID2 ID3 ID4 IER2 IER3 IER5L IFIT1 IFITM2 IFITM3 IGFBP4 IGFBP5 IGFBP6 IGFBP7 IL1R1 IL33 ILDR2 INMT ISG15 ISLR ITGB5 ITGBL1 ITIH5 ITPR1 JPT1 JUND KCNE4 KCNJ8 KIF13B KIF2A KLF2 KLF3 KLF4 KLF6 KLF9 KRAS LAMC1 LAMP1 LBP LDHA LGALS3BP LGMN LHFPL6 LIFR LIMCH1 LIMS2 LMO4 LOX LOXL2 LPAR1 LRRC17 LRRN4CL LSAMP LTBP4 LURAP1L LY6E MAGT1 MAN2A1 MANF MAST4 MATN2 MDK MDM2 MED13L MEDAG METRNL MFAP5 MGLL MGP MICAL2 MIF MMP2 MMP3 MYADM MYH9 NAAA NAALAD2 NAMPT NAV1 NBL1 NDNF NDRG2 NFKBIA NHSL1 NID1 NR1D2 NR2F2 NR3C1 NR4A1 NRIP1 NRP1 NTN1 NTN4 NTRK2 NUCKS1 NUDT4 NUPR1 OAT OLFML2A OLFML3 OPCML OSMR OSTC P4HA1 PAMR1 PAPPA PAX1 PCOLCE2 PCSK6 PDE5A PDE8A PDGFRL PDIA6 PER1 PER3 PFKFB3 PHLDA3 PHLDB2 PI15 PI16 PIK3R1 PIM1 PINK1 PLAC8 PLEC PMEPA1 PMP22 PODN POGLUT3 POR PPP1R14B PRDX5 PRG4 PRSS23 PTHLH QPCT RASA3 RBM3 RBP4 RBPMS RGS5 RHOA RHOB RHOC RPL12 RPL13A RPL15 RPL18 RPL36 RPL37A RPL38 RPL39 RPL41 RPLP2 RPS15A RPS17 RPS18 RPS19 RPS21 RPS27 RPS27L RPS28 RPS29 RRS1 RUNX1 S100A10 S100A11 S100A13 S100A4 SAMHD1 SCAND1 SCARA3 SCARA5 SCN1B SCN7A SCP2 SDC2 SDC4 SDF2L1 SEMA3B SEMA3C SERPINE2 SERPINF1 SERPING1 SERPINH1 SFRP1 SFRP4 SGK1 SH3D19 SHISA3 SIVA1 SLC10A6 SLC16A2 SLC1A3 SLC25A5 SLC39A14 SLC3A2 SLC43A3 SLC4A4 SLC6A6 SLC7A2 SLCO3A1 SLFN5 SLIT2 SLIT3 SMAD7 SMOC1 SMOC2 SMPDL3A SNED1 SNX18 SNX21 SOCS3 SOD3 SORCS2 SPARC SPON2 SPRY1 SPTBN1 SRGN SRPX SSBP2 STAT3 STEAP4 SULF1 SULF2 SUMO3 SUSD6 SVEP1 SYNE2 TAGLN TCEA3 TEAD1 TEF TEK TENT5C TGFBI TGFBR2 THBD THBS2 TIAM1 TIMP1 TIMP2 TM4SF1 TMED3 TMEM100 TMEM107 TMEM176A TMEM176B TMEM45A TMOD2 TMSB10 TMTC1 TNFAIP2 TNFRSF1A TNFSF13B TNS1 TNXB TPM2 TPPP3 TRIO TSC22D3 TSPAN11 TSPAN4 TSPAN5 TUBA1A TUBB2A TUBB2B TWSG1 UGP2 UQCC5 UQCR10 UQCRQ UTRN VCAM1 VEGFD VKORC1 VMP1 WNT2 YBX3 ZBTB16 ZFAND5 ZFP36 ZMAT3
